Paper: PMC10628562
Gene lists read by software from the paper's tables and supplementary files (Rummagene). Names were converted to human gene symbols, whatever the organism studied; row order is not kept.

Column: oyad173_suppl_supplementary_table_s3.docx-0-Gene_Mutated
Caption: mutations in SETD2 and BAP1, which were observed in more than 10% of ccRCCs (**Supplementary Table S3**)  Click here for additional data file
Genes (8): SMARCB1, KDM6A, PBRM1, VHL, MET, BAP1, NF2, SETD2

Column: oyad173_suppl_supplementary_table_s1.docx-0-Fusion_partner
Caption: Black, and 10 White patients who had TFE3/TFEB translocations or TFEB amplification (Fig. 1B; **Supplementary Table S1**)  Click here for additional data file
Genes (10): CADM2, KHDRBS2, SFPQ, U2AF2, COL21A1, KHSRP, DVL2, RBM10, MED15, PRCC
